Source: Rummagene, which extracts columns of genes from supplementary tables. Genes are given as human symbols even where the study used another organism, and not in the table's order.

Genes (321): IFIT5, TXNDC12, TXNDC16, GRPEL2, URI1, HYOU1, HSP90B1, DNAJC2, FKBP6, HSP90AB1, DNAJB5, DNAJC13, LONRF3, AIP, BBS4, PPIG, IFT88, ZMYND12, BCS1L, NASP, P4HA2, FKBP15, HSPA4, HSPB1, CALR, TTC13, STIP1, CCT4, FKBP4, UXT, HSPA5, PEX5L, TTC8, TTC24, PPIL4, BBS10, KLC4, HSPBP1, OGT, CRYAB, NAA16, ATAD3A, MZB1, ERLEC1, TTC28, CDC37L1, SKIC3, SGTB, CCT3, TTC4, PPIL1, BAG2, DNAJA3, SGTA, CLPX, TOR1B, DNAJB2, ERO1A, TTC21A, LONP1, PPIL2, KLC1, DNAJC27, PDIA3, CCT5, DNAJC9, HSPA1A, CCT6B, HSPA2, SPAG1, DNAJC14, FKBP3, TANC1, FKBP5, TMTC3, FKBP7, P4HA3, ASPH, TOR4A, NOXA1, CANX, PPIC, HSPA1L, LONRF1, PSMG1, TMX1, HSPB3, PRDX4, NAA15, DNAJC5G, P4HB, CLPB, DNAJC4, TTC7B, TOR3A, SUGT1, TXNRD3, TMTC1, SH3TC1, HSPE1, DNAJC8, ZC3H7B, HSPB8, GTF3C3, KLC3, TONSL, CDC27, SEC63, DNAJC15, GPSM2, GAK, PLOD2, TXN, BAG4, FKBP14, DNAJC6, DNAJB11, CTR9, AFG3L2, CRYAA, HSPA13, KDM6A, EDEM1, VBP1, PDRG1, RPAP3, PPIH, CWC27, IFIT1, ERO1B, HSP90AA1, APPBP2, SH3TC2, HSPA4L, DNAJC11, CDC23, PDIA5, P4HA1, IFIT3, IFT70A, PTGDS, HSPA6, PHB1, FKBP11, P3H2, TTC5, PPIL3, GPSM1, TXNDC11, TMTC2, PDIA2, DNAJA4, HSPH1, DNAJB1, DNAJC5, TTC9, IFIT2, RAPSN, TTC27, HSCB, ODAD4, SRP72, ATAD3B, FKBPL, DNAJB13, TTC17, HSPA9, TTC23, DNAJC25, CLGN, SIL1, DNAJC24, TTC39A, TUSC3, FKBP1A, PPIA, TMX2, NLN, TTC33, TTC36, CCT6A, TXNDC5, ATAD3C, OPA1, PRPF6, CDC37, EDEM2, TTC21B, DNAJC3, BAG3, DNAJC17, CCT2, CDC16, TTC16, PHB2, BAG1, PPIF, ST13, LRP2BP, VCP, DNAJB6, TTC22, TMX4, SRP68, HSPA12B, TCP1, HSPB2, DNAAF4, DNAJC30, FKBP2, ERP27, GRPEL1, TMTC4, TOR1A, FKBP10, CNOT10, TTC14, CABIN1, PDIA6, UTY, DNAJB9, DNAJB4, UNC45B, BAG5, EDEM3, DNAJC5B, TTC12, KLC2, IFT56, TTC1, PDIA4, FAXC, DNAJA1, TTC3, QSOX2, TMX3, PDCD11, DNAJC12, HSPB6, PLOD3, ZFC3H1, HSPA12A, MKKS, DNAJB7, STUB1, XAB2, DNAJC10, EMC2, CCT8, PDILT, ERP44, HSPD1, DNAJC16, HSPA14, SACS, DNAJC18, PPID, AHSA1, BAG6, DNAJB12, CCT7, PPIE, SERPINH1, PFDN2, TTC19, DNAJA2, PFDN5, FICD, TTC7A, QSOX1, CRNKL1, UNC45A, TTC29, IFIT1B, TOMM70, DNAJB8, ERP29, PFDN1, PTGES3, CCT8L2, DNAJC28, AGR2, TOR2A, NKTR, TOMM34, FKBP1B, ANAPC5, DNAJB14, PPP5C, DNAJC19, TTC32, HSPB7, PPIL6, TTC9C, TTC9B, TTC39B, PFDN4, PLOD1, PPIAL4G, ODF1, PEX5, PPWD1, HSPB9, NCF2, DNAJC22, TRAPPC12, FKBP8, TXNRD1, FKBP9, DNAJC7, DNAJC1, PPIB, ANAPC7, HSPA1B, TRAP1, PFDN6, WDTC1, CFAP70, DNAJC21, HSPA8, AIPL1
Column: ncomms13649-s2.xlsx-Chaperome-Symbol; ncomms13649-s3.xlsx-Chaperome-Symbol
Caption: Supplementary Data 1Analysis of mRNA levels of chaperome components comparing hESCs with their differentiated NPC and neuronal counterparts

Genes (322): DNAJC10, HSPA14, PDILT, DNAJB2, SRP72, FKBP11, FKBP10, PHB2, FICD, TXNDC11, IFIT5, PLOD2, SERPINH1, SACS, ODAD4, P4HB, PDIA2, TMX2, TTC4, CCT4, FKBP14, PHB1, NAA16, GRPEL1, DNAJC3, EDEM1, TCP1, LONRF3, VCP, TTC36, PPIG, ZMYND12, DNAJC22, DNAJB11, PPIL2, DNAJC2, VBP1, TXNRD1, DNAJC8, TXNDC16, MKKS, HSPB1, KDM6A, TOMM34, BAG3, DNAJB5, HSPA4, SH3TC2, TTC39A, STIP1, QSOX2, PPP5C, DNAJC16, PLOD1, DNAJB12, TTC16, TTC21A, ZFC3H1, KLC4, TXN, HSPA1L, PDIA6, BAG1, TMTC1, PRPF6, PPWD1, ERP27, PDIA3, TANC1, CCT8L2, DNAJC5, PPIL1, HSPA2, DNAJC4, DNAJC30, PFDN2, PSMG1, CRNKL1, PFDN1, HSPA1B, HSPBP1, DNAJC18, DNAJA1, FKBP6, BCS1L, TTC32, PPIH, CDC37, HSPA1A, CCT6A, TTC19, SGTB, DNAJB4, TTC29, IFT70B, TTC27, TTC33, CDC27, TTC8, PPIL6, CLGN, HSPB8, FAXC, BAG4, TTC23, DNAJC19, LRP2BP, IFT70A, TXNDC5, SIL1, CCT8, DNAJA3, TTC22, PDRG1, PPIC, PFDN5, TRAP1, QSOX1, TOR3A, TOR2A, GAK, APPBP2, ODF1, DNAJC14, CRYAB, NKTR, TTC13, HSPB9, ERLEC1, ST13, CCT3, TTC14, TOR4A, TTC17, DNAAF4, HSPD1, HSPA8, FKBP7, HYOU1, WDTC1, ASPH, TMTC3, ATAD3B, CTR9, ERP44, TTC9C, FKBP2, KLC2, FKBP15, PPIL4, TTC12, TTC5, HSCB, ERO1B, AIP, CDC16, UTY, DNAJC28, GRPEL2, PTGES3, FKBP3, TMTC2, P4HA3, CWC27, OPA1, IFT56, ZC3H7B, HSPB6, PEX5L, AIPL1, DNAJC5G, TOR1A, BAG6, PPIAL4G, SUGT1, CDC23, UXT, TTC3, HSPA9, FKBP8, NCF2, STUB1, TTC21B, IFIT3, URI1, HSPA13, CRYAA, SRP68, AHSA1, HSP90AA1, TTC7B, CFAP70, DNAJA2, CCT6B, TRAPPC12, TXNDC12, SGTA, DNAJA4, HSPA5, ERO1A, TMTC4, CCT2, HSP90B1, DNAJC25, HSPA12A, DNAJC11, DNAJB6, FKBP4, PDCD11, TXNRD3, SH3TC1, TTC39B, P4HA1, UNC45B, DNAJC13, FKBP1B, P3H2, TONSL, PFDN4, FKBPL, EMC2, NAA15, CCT7, LONRF1, BAG5, NLN, PDIA4, PRDX4, PLOD3, XAB2, PPID, TOMM70, KLC3, DNAJC1, RAPSN, DNAJB1, HSPA12B, ATAD3C, HSPA4L, FKBP5, LONP1, CABIN1, EDEM2, NOXA1, DNAJC24, CNOT10, PPIL3, FKBP1A, SPAG1, EDEM3, HSPA6, NASP, CLPB, ANAPC7, TTC9, OGT, DNAJC9, HSP90AB1, HSPH1, AGR2, CALR, AFG3L2, PPIA, DNAJC21, GTF3C3, TMX1, RPAP3, BBS10, GPSM2, PPIB, DNAJC17, HSPE1, BAG2, ANAPC5, SKIC3, PPIE, TTC9B, SEC63, HSPB7, PEX5, DNAJB13, DNAJC6, HSPB3, DNAJC12, TOR1B, TMX4, TMX3, DNAJB14, DNAJB7, FKBP9, KLC1, CLPX, PDIA5, DNAJC15, IFIT1, CDC37L1, DNAJC27, HSPB2, ERP29, DNAJB9, GPSM1, PFDN6, DNAJC5B, TTC24, DNAJB8, CCT5, CANX, TTC7A, ATAD3A, IFIT1B, TTC1, TTC28, UNC45A, TUSC3, MZB1, DNAJC7, IFIT2, PTGDS, P4HA2, PPIF, BBS4, IFT88
Column: ncomms13649-s2.xlsx-Chaperome-ensembl_gene_id; ncomms13649-s3.xlsx-Chaperome-ensembl_gene_id
Caption: Supplementary Data 1Analysis of mRNA levels of chaperome components comparing hESCs with their differentiated NPC and neuronal counterparts

Genes (277): TXNRD1, FKBP5, DNAJC28, DNAJC11, DNAJC1, EDEM2, PEX5, TONSL, CFAP70, DNAJC9, P4HA1, UXT, DNAJB11, PHB2, DNAJB2, HSP90B1, PPIL4, EDEM1, IFIT5, PLOD2, GRPEL1, DNAJC15, TMX3, FICD, TTC8, PFDN2, TTC21B, QSOX1, DNAJC12, HSP90AB1, DNAJC19, PPIL1, CTR9, PPWD1, TTC21A, DNAJC5, DNAJB9, ERO1B, CDC37, HSPA5, CWC27, PDIA5, PPIH, TMTC3, TXN, SKIC3, PPIA, DNAJA4, GRPEL2, OPA1, TOMM34, SERPINH1, TANC1, HSCB, HSPBP1, MKKS, DNAJC6, HSPA4L, BBS10, TMX1, DNAJC7, FKBP1A, PDIA2, GTF3C3, FKBP2, HSPA12A, P4HA2, FKBP1B, SRP72, DNAJC13, IFT70A, DNAJC17, ANAPC7, FKBP4, DNAJC14, ASPH, PPID, TXNDC5, PRPF6, DNAJA2, TOR1B, TTC12, GAK, TMX4, ST13, FKBP11, PFDN5, URI1, DNAJC18, PPIC, TRAPPC12, CDC27, NAA15, TTC13, TMX2, PEX5L, PTGES3, HYOU1, SPAG1, NAA16, DNAJC3, IFIT1, HSPA2, AIP, DNAJC10, FKBP15, CCT3, BBS4, TTC19, FKBP10, STUB1, PFDN1, PDCD11, SIL1, NLN, CLPX, DNAJC24, BAG5, TMTC4, CCT2, DNAJA1, CDC37L1, TTC14, HSPA8, TTC9B, FKBP9, PPP5C, DNAJB6, PFDN4, SGTA, CNOT10, HSPB8, FKBP8, TTC28, VBP1, AHSA1, TOR2A, TTC4, ZC3H7B, CANX, TTC32, IFT88, OGT, TMTC2, DNAJC4, PLOD1, ERP44, FKBP14, TCP1, BAG3, HSPA14, LONP1, DNAJB14, EMC2, CLPB, PPIL6, FKBPL, IFIT2, CCT6A, CABIN1, EDEM3, ERO1A, TRAP1, DNAJC8, HSP90AA1, VCP, DNAJC27, KDM6A, DNAJB1, PDIA3, TTC27, TXNDC16, BAG4, QSOX2, APPBP2, CCT6B, CCT5, RPAP3, PPIL2, CALR, TTC7B, BAG2, IFIT3, NASP, TOR1A, CLGN, SEC63, HSPA13, AFG3L2, PSMG1, TTC9C, ATAD3A, TTC7A, TXNDC11, STIP1, DNAJB4, DNAJC16, PPIB, GPSM1, TTC5, PPIE, BCS1L, PFDN6, NKTR, TMTC1, DNAJA3, P4HB, SGTB, CRNKL1, DNAJC2, SRP68, GPSM2, ERP29, ZFC3H1, TXNDC12, BAG1, CCT4, TTC23, ANAPC5, HSPA9, NOXA1, PLOD3, TTC3, CDC16, TOR3A, FAXC, TOMM70, HSPA4, ATAD3B, HSPB1, KLC1, WDTC1, LONRF1, BAG6, DNAAF4, KLC2, KLC4, PPIG, PPIF, PPIL3, IFT56, TTC39B, PHB1, PDRG1, TTC9, DNAJC25, CCT7, TTC33, ODAD4, CCT8, TTC17, UNC45A, P3H2, HSPD1, CDC23, FKBP3, HSPA1A, SACS, HSPH1, DNAJC30, DNAJB5, DNAJB12, PRDX4, ERLEC1, SUGT1, PTGDS, PDIA6, TXNRD3, PDIA4, TTC39A, DNAJC21, FKBP7, TUSC3, HSPA1B, HSPE1, TTC1, XAB2
Column: ncomms13649-s2.xlsx-Chaperome_NPCs_Neurons_vs_hESCs-Unnamed_11
Caption: Supplementary Data 1Analysis of mRNA levels of chaperome components comparing hESCs with their differentiated NPC and neuronal counterparts

Genes (278): P4HA1, ERLEC1, DNAJB9, APPBP2, PPP5C, PTGES3, SGTA, BBS10, TXN, CDC37, P3H2, TTC13, TTC21B, HSPA2, FKBPL, FKBP9, TTC8, PHB1, SPAG1, PPWD1, HSP90B1, DNAJC7, SIL1, DNAJC28, HSP90AA1, DNAJC24, CCT5, FKBP7, P4HB, GTF3C3, GAK, ATAD3B, DNAJA1, CLPX, TTC1, ASPH, ERP29, TXNDC5, UNC45A, PLOD1, DNAJC12, DNAJB11, CCT7, BAG3, LONP1, CWC27, TOR3A, BAG2, BAG1, TTC3, PPIE, GPSM2, RPAP3, TRAP1, NLN, TTC12, PFDN2, DNAJB4, CNOT10, CDC23, TMTC2, PEX5L, PRDX4, HSPA12A, DNAJC14, ODAD4, PDIA6, TTC7A, TONSL, FKBP4, PLOD2, TOR1B, TXNDC11, DNAJC1, CCT2, KLC2, TOMM70, TOR1A, DNAJA3, CCT6A, FKBP5, HSPB1, PDIA2, DNAJC15, QSOX1, HSPA9, KDM6A, HSPA4L, HYOU1, TXNDC12, PFDN1, HSPA13, KLC1, BCS1L, AIP, PPIC, TTC9, TXNRD3, DNAJC16, FAXC, DNAJA2, TTC23, PPIL3, ATAD3A, KLC4, AHSA1, CABIN1, SGTB, ERP44, ERO1A, DNAJC6, IFIT3, TTC5, PTGDS, TTC9B, CANX, PSMG1, SUGT1, TTC17, NAA16, DNAJB5, ANAPC7, PFDN4, CDC27, GRPEL2, TMTC1, HSPBP1, GPSM1, TANC1, DNAJC13, CCT8, PRPF6, BBS4, CFAP70, PEX5, PPID, DNAJC2, ST13, ERO1B, PDIA3, TXNDC16, PDIA5, EDEM3, EMC2, CRNKL1, SRP68, PPIF, IFIT1, VBP1, P4HA2, NASP, TTC32, PDRG1, TTC28, HSPA5, LONRF1, ANAPC5, DNAJC9, CLPB, TTC21A, EDEM1, IFT88, PPIB, TTC33, IFT70B, DNAJC5, TTC39B, CTR9, DNAJB14, PPIA, DNAJB2, DNAJC30, FKBP15, TTC27, SRP72, FICD, NOXA1, CDC37L1, CALR, IFT56, EDEM2, PPIL6, PPIL4, HSCB, XAB2, UXT, DNAJC25, CLGN, TMTC4, IFIT5, HSPA1A, FKBP8, STUB1, DNAJC19, DNAJC18, FKBP14, FKBP1A, IFIT2, QSOX2, HSPA1B, FKBP11, DNAJB12, DNAJC27, TTC9C, DNAJC4, FKBP1B, PLOD3, NKTR, PHB2, TMTC3, DNAJC21, TTC4, HSPA14, PPIG, FKBP10, HSPH1, CCT4, TTC19, URI1, VCP, TMX2, PPIL2, FKBP2, BAG6, BAG5, FKBP3, OGT, TTC7B, TOR2A, HSP90AB1, DNAJA4, TCP1, ZC3H7B, TXNRD1, TMX3, HSPE1, TRAPPC12, SEC63, CCT6B, DNAJC8, DNAJB1, PFDN6, DNAJC11, PDCD11, DNAJC3, OPA1, DNAAF4, TTC39A, TMX1, STIP1, GRPEL1, DNAJB6, PDIA4, HSPB8, TOMM34, TUSC3, ZFC3H1, TMX4, PFDN5, PPIH, BAG4, HSPA4, HSPA8, DNAJC17, HSPD1, MKKS, SERPINH1, AFG3L2, CDC16, WDTC1, TTC14, PPIL1, CCT3, DNAJC10, IFT70A, NAA15, SACS, SKIC3
Column: ncomms13649-s2.xlsx-Chaperome_NPCs_Neurons_vs_hESCs-Unnamed_26
Caption: Supplementary Data 1Analysis of mRNA levels of chaperome components comparing hESCs with their differentiated NPC and neuronal counterparts

Genes (111): PFDN4, P4HB, PTGES3, FKBP8, CALR, STUB1, CCT3, CCT8, DNAJC10, PPIG, PHB1, CWC27, SGTA, PLOD1, CTR9, PDIA6, STIP1, FKBP10, HSPA8, GRPEL1, BAG5, VCP, PPIL4, PDIA4, DNAJC13, HSPH1, SRP68, NAA15, TOMM70, FKBP4, AIP, OGT, GTF3C3, HSPA13, PFDN1, HSPA14, AHSA1, CLPB, TXNDC12, HSPBP1, DNAJC9, CCT4, DNAJA1, LONP1, PRPF6, PFDN5, TCP1, CCT2, DNAJB6, DNAJC3, TTC1, HSP90AB1, DNAJB11, PHB2, PRDX4, HSPD1, SERPINH1, ERP44, EMC2, HSP90AA1, OPA1, RPAP3, TRAP1, PPWD1, HSPB1, ANAPC7, SUGT1, GAK, HSPE1, CLPX, CCT7, FKBP15, SKIC3, TTC19, PLOD3, PPID, FKBP3, PPIL1, DNAJC7, PFDN2, VBP1, HSPA4, TXN, SRP72, CDC23, CCT5, KLC2, PPIF, UNC45A, DNAJA2, PPIL3, FKBP2, PPP5C, DNAJC8, NLN, PPIH, NASP, ERP29, ST13, FKBP5, TOMM34, HSPA9, CANX, PPIB, HSP90B1, P4HA1, CDC37, TMX1, DNAJB1, HSPA5, PDIA3
Column: ncomms13649-s3.xlsx-Chaperome_NPCs_Neurons_vs_hESCs-Unnamed_5
Caption: Supplementary Data 2Analysis of protein levels of chaperome components comparing hESCs with their differentiated NPC and neuronal counterparts

Genes (122): PDIA3, CCT6A, SKIC3, CLPX, DNAJC8, DNAJC10, HSPBP1, TMX1, HSPB1, HSPE1, LONP1, FKBP8, CDC37, HSP90AA1, PPID, FKBP2, PPWD1, ERP44, PPP5C, TXN, TOMM34, HSP90AB1, PDIA6, AIP, HSPA5, NLN, GAK, TRAP1, CANX, PPIB, AHSA1, TXNRD1, CTR9, TCP1, PFDN6, PRDX4, HSPA8, EMC2, FKBP4, TTC19, KLC1, BAG6, UNC45A, PTGES3, P4HA1, VBP1, NAA15, VCP, STIP1, DNAJB6, HSPA14, CCT7, CALR, DNAJA1, TOMM70, KLC2, HSPA13, SRP68, CWC27, PPIL3, PPIL1, GTF3C3, PPIG, SRP72, PLOD3, HYOU1, TXNDC12, PPIA, SGTA, PFDN4, DNAJC7, CCT8, CCT4, PRPF6, HSPH1, CCT3, FKBP10, ANAPC7, DNAJC9, DNAJB11, OGT, OPA1, ERP29, ST13, NASP, DNAJA2, CLPB, PLOD1, PPIF, PFDN2, STUB1, ERO1A, DNAJB1, FKBP5, PDIA4, HSPA9, RPAP3, FKBP1A, SERPINH1, P4HB, PHB2, GRPEL1, HSP90B1, HSPA4, FKBP3, PPIH, SUGT1, BAG5, HSPA1A, PFDN1, CDC23, KLC4, HSPD1, PHB1, DNAJC13, CCT2, PPIL4, DNAJC3, FKBP15, TTC1, CCT5, PFDN5
Column: ncomms13649-s3.xlsx-Chaperome_NPCs_Neurons_vs_hESCs-Unnamed_8
Caption: Supplementary Data 2Analysis of protein levels of chaperome components comparing hESCs with their differentiated NPC and neuronal counterparts

Genes (7): CCT3, TCP1, CCT5, CCT4, CCT7, CCT2, CCT8
Column: ncomms13649-s3.xlsx-CCTs-Genes_proteinGroups
Caption: Supplementary Data 2Analysis of protein levels of chaperome components comparing hESCs with their differentiated NPC and neuronal counterparts

Genes (8): CCT7, TCP1, CCT8, CCT4, CCT2, CCT6A, CCT3, CCT5
Column: ncomms13649-s3.xlsx-CCTs-Symbol
Caption: Supplementary Data 2Analysis of protein levels of chaperome components comparing hESCs with their differentiated NPC and neuronal counterparts

Paper: PMC5133698
